Gene lists read by software from the paper's tables and supplementary files (Rummagene). Names were converted to human gene symbols, whatever the organism studied; row order is not kept.

Genes (190): AARS2, ACADSB, ACSL5, ACSM3, ADI1, ADSS2, AICDA, AK2, AKT1S1, ALG2, ANK1, ANKMY1, AP4E1, APTX, ARF6, ATAD2, ATRX, BANP, BRD10, BTRC, C3, C6orf89, CADM1, CCDC14, CCDC174, CD244, CDC42BPA, CEP57, CEP76, CHL1, CHMP2B, CLEC16A, CNNM3, COX11, COX16, CPXM1, CROT, CSNK1G3, CSTF3, CTNNBIP1, CTSZ, DCUN1D4, DHX32, DHX40, DLD, DNMT3A, DUSP28, DUSP3, DYNC1I2, EIF1AX, EIF2A, ELOC, ELP5, EMID1, ERI1, FAM53B, FBXO3, FGF2, FOXK2, FTSJ3, GABPA, GABPB1, GEMIN5, GID8, GIMAP4, GK, GNAL, GPC4, GPN3, GPSM2, GRPEL1, GTF3C3, HDGFL3, HMG20A, INPP5F, IPCEF1, IQCE, IRF5, ITM2B, KCTD3, KDM5D, KIF3A, LEPR, LRRC8C, MACIR, MAPKAPK3, MARK3, MCMBP, ME1, MMP7, MNDA, MPHOSPH8, MTHFSD, MYC, NAB1, NFE2L1, NOL3, NOP14, NRCAM, NT5DC1, NUFIP1, OAS1, OSER1, PAICS, PAK1, PATZ1, PBX2, PCBD2, PCNX4, PDS5B, PEX6, PHRF1, PIGX, PKIA, PLPP5, PNKD, PPP2R5E, PRMT6, PRPF38A, PSKH1, PURA, RABEP1, RABGAP1, RBM19, RCC2, RCHY1, RETREG2, RIGI, RLIG1, RPL13A, RRAS2, RRM2, RSBN1L, SCLT1, SDE2, SEC23B, SEC62, SELENOT, SGO1, SLC16A10, SLC25A32, SLC37A1, SNRNP48, SPAG1, SPPL3, STK38L, STX16, SUB1, TAP2, TEC, TIFA, TIMM9, TMEM127, TPCN1, TPM4, TRAF3, TRAF7, TSPAN12, TUBA8, TXNL1, UBE2B, UBR7, UCHL5, UQCRFS1, USP24, USP42, USP8, UTRN, VCPIP1, VTA1, WARS2, WBP11, WDR27, WDR41, WSB1, XCL1, YPEL5, ZBTB25, ZC3H6, ZC3H7B, ZFAND3, ZFYVE26, ZMAT2, ZNF142, ZNF24, ZNF331, ZNF398, ZNF721, ZNF84, ZXDC
Column: pgen.1002882.s011.xlsx-Table_S6-Supplementary_Table_6_List_of_heritable_genes_Heritability_0_6
Caption: at which the abundances of transcript length forms differed reproducibly (heritability>0.6) across human samples (**Table S6**)  Genes with highly heritable variation in usage of 3′ ends across human individuals. Classes are as in Figure 1B of main text. H 2, broad-sense heritability of 3′-end position calculated as described in Materials and Methods; SNP in PAS, dbSNP identifier of a single-nucleotide polymorphism in a proximal or distal polyadenylation signal as indicated.(XLSX)  Click here for additional data file

Paper: PMC3420953
